Paper: PMC9337990
Gene lists read by software from the paper's tables and supplementary files (Rummagene). Names were converted to human gene symbols, whatever the organism studied; row order is not kept.

Column: 41388_2022_2344_MOESM6_ESM.xlsx-rep1_Peaks_bed-Nearest_Ensembl
Caption: TEAD4-binding site (TBS) was not located in the traditional promoter region of TIAM1 (Table **S5**)  Table S5
Genes (101): AGBL5, AJUBA, AMOTL2, ANG, ANKRD1, ANXA9, ATAD2, BATF, BCAM, C1QTNF6, CCN1, CCN2, CDS1, CEP170B, CHST15, CITED2, CLTB, DPP9, DYNC2I2, E2F6, EIF1AD, EIF4G2, EPC1, ERBB2, ERLN, FANCC, FBXL18, FEM1A, FKBP9, FREM2, GINS1, GLIPR1L1, GREB1, GSTA4, GSTP1, HDAC7, HSPA6, ITGB1, KCTD11, KLF10, KNL1, KRT19, KRTAP3-1, L1CAM, LAMB2, LATS2, LRP6, MACC1, MCM7, METTL26, MRPL1, MYL12B, MYNN, NR4A3, PDZK1, PFKFB3, PLEKHG2, PLEKHH3, POC1A, POLG, POLR1G, POLR3E, PPFIBP2, PPP6R3, PRSS22, PTPN14, PTPN21, RBL2, RBM17, RHBDF1, RNF207, RPS3A, RSRC2, SALL4, SEPTIN9, SHF, SKA2, SLC1A5, SLC39A1, SLC45A4, SMARCC2, SMARCD2, SRI, SRRM3, SSR3, SYDE2, TEAD1, TEAD4, TFF1, TIA1, TK1, TMEM200B, TMPRSS13, TRIP6, UEVLD, UNC13D, ZBED5, ZC3H6, ZMYND11, ZNF185, ZNF839

Column: 41388_2022_2344_MOESM6_ESM.xlsx-rep1_Peaks_bed-Gene_Name
Caption: TEAD4-binding site (TBS) was not located in the traditional promoter region of TIAM1 (Table **S5**)  Table S5
Genes (104): AGBL5, AJUBA, AMOTL2, ANG, ANKRD1, ANXA9, ATAD2, BATF, BCAM, C1QTNF6, CCN1, CCN2, CDS1, CEP170B, CHST15, CITED2, CLTB, DPP9, DYNC2I2, E2F6, EIF1AD, EIF4G2, EPC1, ERBB2, ERLN, FANCC, FBXL18, FBXO31, FEM1A, FKBP9, FREM2, GINS1, GLIPR1L1, GREB1, GSTA4, GSTP1, HDAC7, HMGN4, HSPA6, ITGB1, KCTD11, KLF10, KNL1, KRT19, KRTAP3-1, L1CAM, LAMB2, LATS2, LRP6, MACC1, MCM7, METTL26, MRPL1, MYL12B, MYNN, NDUFS7, NR4A3, PDZK1, PFKFB3, PLEKHG2, PLEKHH3, POC1A, POLG, POLR1G, POLR3E, PPFIBP2, PPP6R3, PRSS22, PTPN14, PTPN21, RBL2, RBM17, RHBDF1, RNF207, RPS3A, RSRC2, SALL4, SHF, SKA2, SLC1A5, SLC39A1, SLC45A4, SMARCC2, SMARCD2, SRI, SRRM3, SSR3, SYDE2, TEAD1, TEAD4, TFF1, TIA1, TK1, TMEM200B, TMPRSS13, TRIP6, UEVLD, UNC13D, WTIP, ZBED5, ZC3H6, ZMYND11, ZNF185, ZNF839

Column: 41388_2022_2344_MOESM6_ESM.xlsx-rep2_Peaks_bed-Nearest_Ensembl
Caption: TEAD4-binding site (TBS) was not located in the traditional promoter region of TIAM1 (Table **S5**)  Table S5
Genes (104): AGBL5, AJUBA, AMOTL2, ANG, ANKRD1, ANKRD2, ANXA9, ATAD2, ATF6, BATF, BCAR3, BRD2, BSCL2, CCN2, CDS1, CFAP418, CITED2, CLU, COXFA4, CREB3L2, CTDSP2, DPP9, DYNC2I2, EIF4G2, EPC1, EPS8, F7, FAM227B, FBXL18, FLOT1, FOXJ3, FREM2, GINS1, GLIPR1L1, GREB1, GRHL2, GSTA4, GSTP1, HABP2, HDAC7, HNRNPA2B1, HSPB1, IFT43, KCNJ13, KNL1, KRT8, KRTAP3-1, L1CAM, LATS2, LGALS8, LIMA1, MACC1, MACROD1, METTL26, MTA3, MYL12A, MYL12B, MYL6, MYNN, NCOA7, PARD6B, PCDHA12, PDZK1, PLEKHG2, POC1A, POLG, POLR1G, POLR3E, PPP6R3, PRKCSH, PRSS22, PSMB6, PTPN14, RAF1, RBL2, RBM17, S100A13, S100A2, SALL4, SEPTIN9, SHF, SKA2, SLC1A5, SLC39A1, SLC45A4, SMAD3, SMARCD2, SRI, SSR3, TEAD1, TFF1, TGM1, TIA1, TK1, TMPRSS11F, TNRC18, TRAF4, TRIQK, VEPH1, WIPI1, ZBED5, ZBTB11, ZC3H6, ZMYND11

Column: 41388_2022_2344_MOESM6_ESM.xlsx-rep2_Peaks_bed-Gene_Name
Caption: TEAD4-binding site (TBS) was not located in the traditional promoter region of TIAM1 (Table **S5**)  Table S5
Genes (112): AGBL5, AJUBA, AMOTL2, ANG, ANKRD1, ANKRD2, ANXA9, ATAD2, ATF6, BATF, BCAR3, BRD2, BSCL2, CCN2, CDS1, CFAP418, CITED2, CLU, COXFA4, CREB3L2, CTDSP2, DPP9, DYNC2I2, EIF4G2, EPC1, EPS8, F7, FAM227B, FBXL18, FLOT1, FOXJ3, FREM2, GINS1, GLIPR1L1, GREB1, GRHL2, GSTA4, GSTP1, HABP2, HDAC7, HMGN4, HNRNPA2B1, HSPB1, IFRD1, IFT43, KCNJ13, KNL1, KRT8, KRTAP3-1, L1CAM, LATS2, LGALS8, LIMA1, MACC1, MACROD1, METTL26, MTA3, MYL12A, MYL12B, MYL6, MYNN, NCOA7, NDUFS7, PARD6B, PCDHA12, PDZK1, PLEKHG2, POC1A, POLG, POLR1G, POLR3E, PPP6R3, PRKCSH, PRSS22, PSMB6, PTPN14, RAF1, RBL2, RBM17, RBM8A, S100A13, S100A2, SALL4, SHF, SKA2, SLC1A5, SLC39A1, SLC45A4, SMAD3, SMARCD2, SMNDC1, SPTSSB, SRI, SRSF3, SSR3, TEAD1, TFF1, TGM1, THBS1, TIA1, TK1, TMPRSS11F, TNRC18, TRAF4, TRIQK, VEPH1, WIPI1, ZBED11, ZBED5, ZBTB11, ZC3H6, ZMYND11
